Paper: PMC9645615
Gene lists read by software from the paper's tables and supplementary files (Rummagene). Names were converted to human gene symbols, whatever the organism studied; row order is not kept.

Column: ppat.1010931.s014.xlsx-S5_Table-S5_Table_Statistical_analysis_results_from_microfluidic_quantitative_PCR_assay_data
Caption: deregulation of Th1- and inflammatory-related genes in cells from vaccinated pigs (Fig 3 and **S5 Table**)  Statistical analysis results from microfluidic quantitative PCR assay data.(XLSX)  Click here for additional data file
Genes (37): BCL3 CCL2 CCL3L1 CCL4 CCL8 CCR2 CD274 CD38 CD40 CD69 CEBPB CSF1 CXCL10 CXCL9 GBP2 ICAM1 IFI44 IFIT1 IFNG IL15 IL2 IL27 IRAK2 IRF7 KLF5 LTA MX1 MX2 NFKB2 OAS2 RSAD2 TNF TNFAIP3 UBD VCAM1 XCL1 ZBP1

Column: ppat.1010931.s017.xlsx-S8_Table-Unnamed_1
Caption: were performed following previously described criteria [79]. The list of primers is provided in **S8 Table**  List of primers used for microfluidic quantitative PCR assay.(XLSX)  Click here for additional data file
Genes (40): BCL3 CCL2 CCL3L1 CCL4 CCL8 CCR2 CD274 CD38 CD40 CD69 CEBPB CSF1 CXCL10 CXCL9 GAPDH GBP2 ICAM1 IFI44 IFIT1 IFNG IL15 IL2 IL27 IRAK2 IRF7 KLF5 LTA MX1 MX2 NFKB2 OAS2 RPL4 RSAD2 TNF TNFAIP3 UBD VCAM1 XCL1 YWHAZ ZBP1
